Paper: PMC12516552
Source: Rummagene, which extracts columns of genes from supplementary tables. Genes are given as human symbols even where the study used another organism, and not in the table's order.

Column: mmc1.xlsx-Suppl_2-Unnamed_5
Genes (307): ARMC10 CPEB4 DCP2 SP140L TMPRSS15 KIF1B KRTAP5-1 FBXL4 TNC PIP5K1B SEC31A TDG HUWE1 FBN1 KCNIP1 FBRSL1 NPEPPS LAMA5 ADGRE3 HOXD12 ZNF416 NLRP8 SLC25A26 VPS39 TOP2A PNLIPRP2 NSMAF SNX29 UACA NEK3 SLC25A21 AP1AR PJVK ZNF304 NHERF1 MREG ATP11A TEAD3 IL1B GTSF1L GLIS3 AKNAD1 LRP1B EED DMP1 TLE4 OR11G2 APOL3 FAHD2B LPCAT1 KLHL26 ATXN1L ZFHX3 SHKBP1 EYS APAF1 PRAMEF9 RGL1 INSYN2B ARMC8 CCDC40 CCDC85A GFRAL AQP8 CLTC FSIP2 FAM47C JADE1 POLQ BTAF1 ARSK TYW1B RSRP1 ARHGEF26 ATG4C GSTA4 SMARCA5 DNAH6 ZFYVE9 ZFP28 VPS4B FNIP1 BRWD1 RGN XPO6 ATAD2 SLC22A16 SCAI FYB2 NDRG4 RFX4 COL4A3 ZAN DIPK1C GTF2H1 MIB1 ATM HERC1 SCN2A CDON SIGLEC5 SAMD9L DSP THSD7A DNAH11 NRXN1 QKI CATSPERT CASZ1 BPTF DDX47 TENM2 PSD HMCN1 CLTCL1 TDRD6 ATG2B BMP6 MALRD1 SAE1 HNRNPA2B1 SIRPB1 TFIP11 ATXN2 DCAF5 PIGT KALRN TNRC6A MYO10 BOD1 WDR47 CFH EP300 LAMB2 KRT77 LAPTM4B MYH4 SFMBT2 KDM7A NAGLU EFCAB9 DOCK7 SYNE1 SMCO2 COL6A5 TPTE CPNE4 CSNK1G3 SF3B3 RRP1B PPP2R5B SAMD3 PBLD ARHGEF18 UXS1 TOGARAM2 ASPM NFKBIZ AVEN ARHGAP32 RACGAP1 HOMER2 PASK CRYGB SLC12A4 CTSL FRAS1 PLXNC1 SEZ6L2 DDHD1 ZCCHC10 ATP13A2 CAMTA2 ZCWPW1 NIPSNAP2 CALR3 MMS19 CEMIP CCDC117 CNOT6L PRTFDC1 PIWIL4 TANC2 TYRO3 ZC3H7A POM121L12 AOX1 ZNF217 RGS7 ZHX3 TMPRSS12 MSH6 CKAP2L DDR2 ALPK2 ABCC12 CMYA5 IL9 TOPBP1 MUC22 YTHDC2 INTS14 COL5A3 TTC39B SLC6A3 STIL SAMD1 ABCA6 FKRP ARG1 EIF2B3 ANK2 RFC1 WDR88 ARID3B API5 JOSD1 ADIPOR2 TCP11L2 SLFN12L TNN CREBBP FGA FASTKD2 ADGRV1 AFF1 TSHZ3 CCDC3 BCHE JRK KLHL8 GORAB CES5A HELLS NOB1 MFF TOM1L1 TAAR2 MUC3A PRPF8 NEK4 SUOX CBX3 DISP1 OTUD7B DMXL2 PLCB4 TRIM13 INTS2 DNAH12 SLC66A3 SNIP1 AKAP6 DNAH1 FYRD1 SCG5 BCLAF1 ODF2 OR2A7 CDH9 BBS4 PRKRA DENND4A ACSF2 ITGB4 RAPGEF4 HEPHL1 MED13L MPDZ NWD2 ANKRD36C TGDS LPIN2 CTNNB1 LAMA2 NCAPD3 PKHD1L1 ZNF880 DNAH17 FLOT1 NFAT5 CDC6 MYBPC3 MYH7 ANXA1 DOP1A GABPB1 SCN7A POLG CPN1 MADD SETD5 GYS2 RXRG PHTF2 ZMYM6 CHD9 TBC1D32 MYO7B TGFBI SPATA7 CELSR1 SYTL2 PCDHB8 ADAM17 PABPC1 PCNT
